Paper: PMC5716910
Gene lists read by software from the paper's tables and supplementary files (Rummagene). Names were converted to human gene symbols, whatever the organism studied; row order is not kept.

Column: v1.xml-Table_I-Marker
Genes (7): CD19, CD27, CD28, CD38, CD44, ITGA5, PTPRC

Column: v1.xml-Table_I-Marker_1
Genes (7): CD63, CD69, CD81, IL6R, IL6ST, NCAM1, SDC1
